Paper: PMC11615374
Source: Rummagene, which extracts columns of genes from supplementary tables. Genes are given as human symbols even where the study used another organism, and not in the table's order.

Column: 41467_2024_54706_MOESM1_ESM.pdf-2-Factors
Genes (14): ARID3A, CEBPA, CREM, CTCF, EP300, HHEX, HLF, MAFF, MAFK, RAD21, STAG1, TCF7L2, YY1, ZBTB2

Column: 41467_2024_54706_MOESM1_ESM.pdf-2-Factors_1
Genes (33): ARID3A, ATF1, CEBPB, CREM, EP300, FOXA1, FOXA2, FOXK2, FOXO3, GATA4, HDAC2, HEY1, HHEX, HNF1A, HNF4A, JUND, L3MBTL4, MAFF, MAFK, MAX, MBD4, MYBL2, NFE2, NFIC, NR2F2, POLR2A, RAD21, RXRA, SP1, SSRP1, TCF12, YY1, ZBTB33
